Gene lists read by software from the paper's tables and supplementary files (Rummagene). Names were converted to human gene symbols, whatever the organism studied; row order is not kept.

Genes (2296): AADAC, AAK1, AASDHPPT, AATF, ABCA3, ABCA9, ABCC1, ABCC11, ABCC6, ABCG1, ABHD12, ABTB3, ACAA2, ACAD10, ACAD9, ACADS, ACAP2, ACBD5, ACHE, ACKR3, ACOT1, ACOT12, ACOT2, ACOT9, ACOX1, ACOX2, ACP5, ACP6, ACSF3, ACSL5, ACSM1, ACSM2A, ACSM2B, ACSM3, ACSM5, ACTG1, ACTL10, ACTR10, ACTR5, ACTR8, ACY3, ACYP2, ADA2, ADAM15, ADAR, ADAT1, ADAT2, ADCY10, ADD3, ADGRD1, ADGRG2, ADGRG3, ADGRG6, ADGRG7, ADGRL2, ADGRV1, ADH1B, ADH5, ADI1, ADORA2B, ADRA1B, ADSL, AEN, AFDN, AFG2B, AFP, AGAP4, AGAP9, AGBL3, AGER, AGMO, AGTR1, AGXT2, AHI1, AIFM3, AIG1, AKAIN1, AKAP12, AKAP3, AKAP9, AKR1B10, AKR1C8, AKR7A2, ALAD, ALDH18A1, ALDH1A3, ALDH2, ALDH5A1, ALDH6A1, ALDH8A1, ALDH9A1, ALDOA, ALPK3, AMFR, AMH, AMIGO1, AMN, AMT, AMZ2, ANAPC4, ANAPC7, ANGEL2, ANGPT1, ANGPTL3, ANKRD33, ANKRD65, ANO1, ANO5, ANO9, ANPEP, ANXA10, ANXA11, ANXA13, ANXA2, ANXA3, ANXA9, AOAH, AOC1, AP1AR, AP1G1, AP1M1, AP2B1, AP2S1, AP3D1, AP3M2, AP3S2, AP4S1, AP5Z1, APIP, APLN, APOBR, APOL5, APPBP2, APTX, ARF1, ARFIP1, ARG2, ARHGAP10, ARHGAP15, ARHGAP33, ARHGAP42, ARHGEF19, ARHGEF2, ARHGEF26, ARHGEF28, ARHGEF35, ARHGEF37, ARHGEF39, ARID1A, ARIH2, ARL16, ARL2BP, ARL8A, ARMC10, ARMC9, ARPC2, ARPP21, ARSA, ARSB, ARSD, ARSL, ASAH2B, ASAP1, ASB4, ASB9, ASIC3, ASMTL, ASNS, ASPN, ASPSCR1, ASXL1, ATAD1, ATAD3A, ATAD3B, ATAD3C, ATG10, ATG4C, ATOH7, ATOSA, ATP13A1, ATP23, ATP5ME, ATP5PD, ATP6V1D, ATP6V1F, ATP6V1G1, ATPSCKMT, ATRN, ATRX, ATXN10, ATXN7L1, ATXN7L2, AURKC, B3GALT6, B3GAT1, B3GAT3, BAIAP3, BBOX1, BBS2, BCDIN3D, BCKDHA, BCKDHB, BCLAF3, BCO2, BEAN1, BEX1, BEX5, BHLHE40, BHMT, BIRC5, BLOC1S2, BMP1, BMP8B, BMPR2, BNIP1, BOLA2, BORCS7, BRCA1, BRD3OS, BRD9, BRI3, BRMS1, BSCL2, BSN, BSPRY, BTD, BTN3A2, BTNL9, BUB3, C11orf21, C12orf76, C14orf180, C16orf95, C19orf12, C1GALT1, C1QL3, C1QTNF3, C1QTNF4, C1S, C1orf115, C1orf174, C1orf21, C1orf53, C1orf54, C22orf23, C2CD4B, C2CD4C, C2orf69, C2orf81, C4A, C4BPA, C4orf33, C6orf141, C6orf62, C9orf152, C9orf43, CA5B, CALCA, CALD1, CAMKK1, CAMKMT, CAMSAP1, CAPN5, CAPN8, CAPRIN1, CAPS, CAPZA1, CARD10, CARM1, CARS2, CASP7, CASP9, CAT, CATSPER2, CATSPERE, CATSPERG, CBLN1, CBS, CBX2, CBX7, CCDC102B, CCDC122, CCDC134, CCDC137, CCDC15, CCDC152, CCDC163, CCDC25, CCDC32, CCDC40, CCDC7, CCDC78, CCDC82, CCL15, CCL16, CCL21, CCNE1, CCNG1, CCNO, CCR2, CCR5, CCS, CCT7, CCZ1, CCZ1B, CD151, CD177, CD1C, CD2, CD200R1, CD22, CD276, CD2BP2, CD300C, CD300E, CD44, CD5L, CD63, CD99, CDC123, CDC14A, CDC25A, CDC42, CDH11, CDH15, CDH5, CDHR3, CDK11A, CDK16, CDK17, CDK20, CDKN3, CDRT4, CDV3, CEACAM19, CEACAM21, CEBPD, CECR2, CELSR2, CEND1, CENPB, CENPL, CENPQ, CEP15, CEP192, CEP57, CEP68, CEP85L, CERS2, CERS4, CFAP157, CFAP298, CFAP410, CFAP74, CFAP91, CFDP1, CFHR1, CFHR2, CFHR3, CFHR4, CFHR5, CFL1, CFL2, CHD1, CHDH, CHEK2, CHFR, CHI3L1, CHIC1, CHML, CHMP2A, CHMP4C, CHRNA4, CHRNB1, CHST12, CHST15, CHURC1, CIB1, CIB2, CIC, CIMIP2A, CKAP2, CLDN16, CLDN7, CLDN9, CLEC12A, CLEC4F, CLEC5A, CLGN, CLHC1, CLIC6, CLIP3, CLP1, CLYBL, CMIP, CMTM8, CMTR2, CNGA1, CNIH4, CNKSR1, CNKSR2, CNKSR3, CNN2, CNP, CNTLN, COG4, COL18A1, COL26A1, COL4A2, COL4A5, COL5A2, COL7A1, COLEC10, COLGALT1, COMMD9, COPS9, COPZ2, COQ10A, COQ10B, COQ5, CORO1C, CORT, COX11, COX19, COX4I2, COX7A2L, CPB2, CPLANE2, CPM, CPN1, CPNE1, CPNE3, CPQ, CPSF1, CPXM1, CPXM2, CRAT, CREB5, CREBRF, CRELD1, CRLF3, CRLS1, CRMP1, CROCC, CROT, CRYBB3, CRYL1, CSDC2, CSNK1E, CSNK2B, CTBS, CTDP1, CTDSP2, CTNNA1, CTNNA3, CTPS2, CTSH, CTSO, CTSS, CTSW, CTTNBP2, CTU1, CUEDC1, CUX2, CWC22, CWF19L1, CX3CR1, CXCL2, CXorf38, CYB561D1, CYB561D2, CYB5D2, CYB5R2, CYP1A1, CYP27B1, CYP2C18, CYP2C19, CYP2D6, CYP2D7, CYP2J2, CYP39A1, CYP3A4, CYP4F12, CYP4F2, CYSTM1, CYTH4, D2HGDH, DACT2, DAGLB, DAO, DAP, DBF4B, DBH, DBI, DBNDD2, DCDC1, DCLRE1A, DCTN5, DCTN6, DCUN1D4, DCXR, DDAH1, DDB1, DDC, DDHD1, DDI2, DDO, DDR1, DDT, DDTL, DDX11, DDX27, DDX31, DDX49, DDX54, DDX55, DDX60L, DECR2, DEFA3, DENND2D, DENND4B, DENND5A, DEPTOR, DESI2, DFFA, DGAT1, DGKZ, DHRS1, DHRS11, DHRS2, DHRS4, DHRS4L2, DHRS7, DHTKD1, DHX15, DLG2, DLG5, DMAC2, DMKN, DMTN, DMWD, DNA2, DNAAF1, DNAAF3, DNAAF5, DNAH11, DNAH6, DNAJC13, DNAJC15, DNAJC16, DNAJC28, DNAJC5, DNLZ, DNM1, DNTTIP1, DOC2A, DOCK10, DOCK2, DOHH, DOP1B, DPP3, DPP7, DPP9, DPYS, DPYSL4, DRAM2, DRC3, DRC4, DRC8, DRD1, DRICH1, DSCC1, DSG2, DTD1, DUS3L, DUSP18, DUSP23, DUSP8, DUSP9, DYNC2I1, DYNLT3, DYSF, EBF3, ECM2, EDA2R, EDF1, EEF1AKMT3, EEF1D, EEF1G, EEF2, EFCAB12, EFCAB13, EFHD1, EFHD2, EGLN2, EGLN3, EI24, EIF1AX, EIF2S2, EIF2S3, EIF3I, EIF4A1, EIF6, ELFN1, ELK3, ELL, ELOB, ELOVL1, ELOVL2, EMC1, EMC9, EMD, EMID1, EML2, ENAH, ENDOG, ENHO, ENO1, ENPEP, ENPP3, ENPP7, ENTPD5, ENTPD8, EPB41L3, EPB41L4A, EPB41L5, EPHB1, EPHX2, EPPK1, EPS15, EPSTI1, ERAP1, ERAP2, ERGIC1, ERP44, ESCO1, ESPL1, ESR1, ETFBKMT, ETFDH, ETFRF1, ETHE1, ETV2, ETV5, ETV7, EVA1C, EVC, EVC2, EVPLL, EXD3, EXOC3L2, EXOC3L4, EXOC5, EXOSC6, EYA2, EZR, F12, F13B, F2RL1, F7, F8A1, F9, FAAH, FAAP100, FAAP24, FABP1, FADS6, FAHD1, FAHD2A, FAM111B, FAM120B, FAM131C, FAM153A, FAM161B, FAM162B, FAM163B, FAM169A, FAM184A, FAM185A, FAM228B, FAM229B, FAM3A, FAM43A, FAM47E, FAM78A, FAM86B1, FANCA, FANCD2, FAR1, FAU, FBL, FBLL1, FBP2, FBXL14, FBXL2, FBXO17, FBXO21, FBXO27, FBXW8, FCGBP, FCGR2C, FCGRT, FCN1, FCRLB, FDXR, FGF13, FGF19, FHL2, FIGN, FIGNL1, FKBP14, FKBP3, FLII, FLVCR1, FLYWCH1, FLYWCH2, FMNL3, FMO1, FMO5, FN3KRP, FNBP4, FNDC4, FOLR3, FOSL1, FOXP2, FOXRED1, FPR1, FPR2, FRAT1, FSD1, FSD1L, FSD2, FSTL3, FTCDNL1, FUBP3, FUT3, FUT7, FXN, FYRD1, FZD4, G0S2, G3BP2, G6PD, GAB1, GABRP, GADD45G, GAL3ST2, GAL3ST4, GALC, GALK1, GALM, GALNT3, GALNT6, GALP, GALR3, GAREM1, GART, GAS2, GAS6, GASK1A, GBA3, GBP3, GBP7, GCAT, GCDH, GCHFR, GDF7, GEMIN2, GEMIN8, GEN1, GFM1, GFRA1, GFRA2, GGT1, GGT6, GIMAP2, GINS4, GK, GLB1L2, GLCCI1, GLIPR1L2, GLMP, GLS2, GLT1D1, GLYCTK, GMDS, GNAI2, GNAL, GNAO1, GNE, GNG10, GNMT, GNPDA2, GNPNAT1, GOLGA6L4, GOLGA8A, GOLGA8B, GOLIM4, GOLM1, GOSR2, GPD1, GPD2, GPR108, GPR143, GPR17, GPR176, GPR180, GPR37, GPR4, GPR75-ASB3, GPR88, GPX2, GPX7, GRAMD1C, GRAMD2B, GRAMD4, GREM1, GRK5, GRPEL1, GRTP1, GSAP, GSDMB, GSDMD, GSTA2, GSTM1, GSTM2, GSTM3, GSTM4, GSTM5, GSTO1, GSTO2, GSTT1, GSTT2, GSTT2B, GSTZ1, GTF2H1, GTF2H2, GTF2IRD2, GTF2IRD2B, GTF3C1, GTPBP2, GUCA1B, GYG2, H2AJ, H2AZ1, H3-3A, H4C8, HAAO, HABP2, HAL, HAO1, HAPLN4, HBA2, HBB, HBD, HCFC1, HCN3, HDHD3, HDHD5, HEATR3, HEATR4, HEBP1, HECTD3, HELLS, HEMK1, HFE, HGH1, HIBADH, HIBCH, HIKESHI, HIRA, HIRIP3, HIVEP3, HJURP, HJV, HLA-A, HLA-C, HLA-DMA, HLA-DOB, HLA-DQA2, HLA-DQB1, HLA-DQB2, HLA-DRB5, HLA-F, HM13, HMBS, HMCN2, HMGN1, HMGN4, HNRNPA1, HNRNPAB, HNRNPUL2, HOGA1, HOMER2, HPR, HPSE, HPX, HRAS, HSBP1, HSCB, HSD17B10, HSD17B12, HSD17B13, HSD17B4, HSD17B6, HSDL2, HSF4, HSPA12A, HSPA12B, HSPA2, HUNK, HYAL2, HYCC1, IARS2, ICA1, ICAM2, ICAM3, ICMT, IDH1, IFFO2, IFI30, IFNGR1, IFRD1, IFT25, IGBP1, IGF2, IGHMBP2, IGSF23, IL13RA2, IL17RA, IL1B, IL1RAP, IL20RB, IL27, IMP4, INF2, INKA2, INPP1, INTS4, INTS5, INTS9, INVS, IP6K1, IRF5, ISG20, ISOC2, ITCH, ITGAD, ITGAE, ITGAM, ITGB3BP, ITGB7, ITM2B, ITPA, ITPKA, IVD, JAK1, JAK2, JAZF1, JMJD1C, JMJD6, KALRN, KANSL1, KANSL2, KANSL3, KBTBD8, KCNAB3, KCNB1, KCNJ16, KCNS3, KCTD15, KDM1B, KDM5C, KDM6A, KIAA1549, KIDINS220, KIF17, KIF3A, KIF4A, KLB, KLC1, KLF4, KLHDC2, KLHDC4, KLHL29, KLHL5, KNG1, KNOP1, KNSTRN, KPNA7, KRABD3, KRABD4, KRT222, KXD1, L3MBTL3, LAMA5, LAMC3, LAMTOR5, LAP3, LAPTM4B, LARGE2, LARS1, LCAT, LCLAT1, LCMT1, LDAH, LDHC, LDLRAD4, LECT2, LEFTY1, LGALS9C, LGI4, LGR4, LHFPL2, LHX2, LIAT1, LIMA1, LIME1, LIMK1, LINGO4, LIPC, LIPT1, LIPT2, LITAF, LMF1, LMNB2, LMTK1, LOC102724971, LOX, LPA, LPCAT3, LRATD1, LRGUK, LRMDA, LRP11, LRP12, LRRC23, LRRC3, LRRC37A2, LRRC39, LRRC40, LRRC57, LRRC61, LRRC8A, LRRK2, LSG1, LSM2, LSM7, LTBP1, LTBP3, LTBP4, LUM, LURAP1, LUZP1, LY75, LYAR, LYG1, LYNX1, LYRM4, LYSMD4, LYZ, LZIC, M6PR, MAB21L4, MAEA, MAF, MAGIX, MAN1C1, MAN2C1, MANEA, MAOB, MAP1LC3A, MAP1LC3B, MAP2, MAP3K1, MAP3K9, MAPK12, MAPK1IP1L, MAPK9, MAPRE2, MASP2, MAST1, MASTL, MAT2A, MATCAP1, MBD3, MBD4, MBL2, MBLAC1, MBLAC2, MBNL3, MBOAT1, MBTD1, MCCC1, MCCC2, MCF2L, MCM9, MDFI, MDGA1, MDH1B, MDN1, ME3, MED10, MED16, MED19, MED24, MED28, MEI1, MEIS1, MEIS3, MEMO1, MEN1, MESD, MESP1, METAP1D, METRN, METTL1, METTL18, METTL27, METTL9, MFNG, MFSD12, MGST3, MIA2, MIB1, MICA, MICALL1, MICB, MICOS10, MIER1, MIF, MISFA, MKI67, MLIP, MLXIPL, MMAB, MMGT1, MMP11, MMP23B, MMRN2, MMUT, MNS1, MOCS1, MOCS3, MOGS, MOSPD2, MPC2, MPHOSPH6, MPP1, MPP7, MPPE1, MPV17, MPZL1, MRC1, MRE11, MRFAP1L1, MRI1, MRM2, MRM3, MROH2B, MROH6, MRPL14, MRPL20, MRPL36, MRPL41, MRPL9, MRPS12, MRPS7, MRTFA, MS4A14, MSANTD3, MSH3, MSL2, MSRA, MST1R, MTCH1, MTFR1L, MTG2, MTHFD1, MTMR11, MTMR3, MTNAP1, MTO1, MTRES1, MTRF1L, MTTP, MTUS2, MUC1, MUC13, MUC20, MUC3A, MVB12A, MVB12B, MVP, MXRA7, MYBBP1A, MYCN, MYH1, MYH7B, MYLK4, MYO5A, MYO5C, MYOM2, MYRF, MZT2A, N4BP2L1, NAAA, NAALADL2, NAGPA, NAPEPLD, NAPG, NAT10, NAV2, NBAS, NBPF12, NBPF14, NBPF15, NBPF3, NBPF9, NCAPH, NCEH1, NCF2, NCKIPSD, NCOA1, NCOR1, NDE1, NDFIP1, NDUFA10, NDUFAB1, NDUFB11, NDUFS5, NECAP2, NECTIN2, NEIL2, NEK10, NEK11, NELFCD, NEMP1, NEMP2, NES, NEURL4, NFE2L3, NFKBIB, NFKBIZ, NHERF1, NHERF2, NHLRC3, NHP2, NICN1, NIPAL1, NIPSNAP1, NLRP11, NLRP3, NME1-NME2, NME4, NMNAT3, NMRAL1, NMRK1, NNT, NOD2, NOMO3, NOP10, NOP2, NOP56, NOS3, NPBWR1, NPHP4, NPIPA1, NPIPA2, NPIPA5, NPIPB15, NPM2, NPM3, NPR2, NPTXR, NQO2, NR1I2, NR2C1, NR2C2AP, NRDE2, NRXN2, NSA2, NSUN2, NSUN5, NT5C3B, NT5DC2, NT5DC3, NT5E, NTMT1, NTPCR, NTSR1, NUCKS1, NUDCD2, NUDCD3, NUDT12, NUDT13, NUDT18, NUDT19, NUDT2, NUDT8, NUGGC, NUP188, NUP210, NUP35, NUP54, NUP85, NUPR1, NUPR2, NXN, NXPH4, NYNRIN, OCEL1, OFD1, OLFM2, OPA3, OR2A7, ORMDL1, OS9, OSCP1, OSGEP, OSMR, OTC, OTUB2, OTUD1, OXER1, OXT, P2RX3, PACRGL, PADI1, PADI2, PADI4, PAFAH1B3, PAH, PAK1IP1, PALM, PANK1, PANK2, PANX1, PAQR6, PAQR9, PARVB, PAX8, PAXBP1, PBLD, PBX3, PCBD1, PCBP4, PCCB, PCED1B, PCGF3, PCTP, PDCD11, PDCD5, PDE1B, PDE8B, PDE9A, PDGFRA, PDK3, PDLIM7, PDPR, PDXK, PDZK1IP1, PECR, PER3, PES1, PEX10, PEX13, PEX19, PEX5, PEX6, PFDN1, PFKL, PFN2, PGAP6, PGD, PGGHG, PGM1, PGRMC1, PGRMC2, PGS1, PHC2, PHF10, PHF11, PHLDA2, PHOSPHO2, PHYHD1, PI4K2A, PIAS3, PIGN, PIGS, PIGZ, PIK3C2G, PIK3R2, PILRA, PILRB, PIN4, PINK1, PIPOX, PIR, PITPNC1, PJA1, PJVK, PKDCC, PKLR, PKN1, PKN3, PLA1A, PLA2G12B, PLA2G2A, PLA2G4C, PLA2G6, PLAU, PLB1, PLCD4, PLEK2, PLEKHB2, PLEKHH1, PLEKHH2, PLEKHM2, PLEKHO2, PLG, PLGLB1, PLOD3, PLVAP, PLXNA3, PMM1, PMPCA, PMS2, PNLDC1, PNMA2, PNMA6A, PNPLA4, PNPLA6, PNRC2, POFUT3, POLG, POLI, POLR1A, POLR1C, POLR2B, POLR2E, POLR2J2, POLR2J3, POLR3D, POLRMT, POM121C, POMZP3, PON1, PON3, POPDC2, POU5F1, PPCDC, PPDPF, PPFIBP1, PPIB, PPIE, PPIF, PPIH, PPIL3, PPM1F, PPM1M, PPP1CB, PPP1R12B, PPP1R14A, PPP1R14B, PPP1R1A, PPP1R3E, PPP2R3C, PPP3CC, PPP6R1, PRAF2, PRCC, PRDM1, PRDX3, PRELID1, PRICKLE2, PRICKLE3, PRIMA1, PRKAR1B, PRKCSH, PRKCZ, PRM1, PRMT6, PRMT7, PROCA1, PROCR, PRORP, PROZ, PRPF4, PRPSAP1, PRPSAP2, PRR12, PRR13, PRR15, PRR4, PRR7, PRRC2B, PRRG2, PRSS51, PRSS53, PRUNE2, PSD4, PSEN1, PSMD13, PSMD5, PSMD7, PSMF1, PSMG3, PSMG4, PSPC1, PSPH, PSRC1, PTCD3, PTGR2, PTGS1, PTPN12, PTPN14, PTPN3, PTPRS, PTS, PTTG1IP, PTX3, PUDP, PUF60, PXK, PYGB, PYGL, PYROXD1, PYROXD2, PZP, QPRT, QRSL1, QSOX2, QTMAN, R3HCC1L, RAB11A, RAB22A, RAB25, RAB2B, RAB35, RAB38, RAB3IP, RAB6B, RABGEF1, RABL2A, RAC3, RAD17, RALA, RALGAPA1, RALGPS2, RANBP17, RANBP3L, RANGAP1, RAP1A, RAPGEF3, RAPGEF4, RAPGEF5, RAPGEF6, RARS2, RASD1, RASGRP4, RASSF1, RAVER2, RBBP8, RBFA, RBM19, RBM3, RBM43, RBMX, RBP4, RBP5, RBSN, RCAN3, RCC1, RCC1L, RCC2, RCCD1, RDH13, RDH16, RDH5, REEP6, RERG, REXO1, RFT1, RGL3, RGPD1, RGPD2, RGPD8, RHBDF2, RHBG, RHCE, RHEX, RHOXF1, RIC3, RIN1, RIT1, RITA1, RMI1, RMI2, RMND5A, RNASE4, RNASEH2B, RNASEK, RNF128, RNF135, RNF181, RNF207, RNF217, RNF24, RNF40, RNF43, RNF5, RNPEP, RNPS1, ROBO3, RPA2, RPGRIP1, RPL10A, RPL12, RPL13A, RPL14, RPL18A, RPL19, RPL24, RPL26, RPL26L1, RPL27, RPL27A, RPL28, RPL35, RPL36, RPL36AL, RPL37, RPL4, RPL5, RPL7, RPL8, RPL9, RPLP0, RPLP2, RPP25, RPS11, RPS12, RPS13, RPS18, RPS2, RPS20, RPS25, RPS26, RPS27A, RPS3, RPS3A, RPS4X, RPS5, RPS6, RPS6KA1, RPS8, RPSA, RRAD, RRN3, RRP1B, RRP7A, RSAD1, RSPRY1, RSRP1, RSU1, RTF1, RTF2, RTL8A, RTL8C, RTP3, RUSF1, RUVBL2, RWDD2B, RXFP1, RXRG, S100P, S1PR2, SACK1D, SAFB, SAMD1, SAMSN1, SARDH, SART1, SAT1, SAXO2, SCAMP5, SCAPER, SCCPDH, SCD, SCGN, SCML1, SCML4, SCNM1, SCO1, SDC2, SDF2, SDF2L1, SDHA, SEC14L4, SEC14L6, SEC16B, SEL1L3, SELE, SELENBP1, SELENOO, SEMA3F, SEMA4G, SENP1, SEPSECS, SERHL2, SERPINA12, SERPINA6, SERPINB1, SERPINB8, SERPINC1, SERPIND1, SERPINF1, SERTM2, SETD9, SF3A1, SF3A3, SF3B2, SF3B5, SFI1, SFPQ, SFT2D2, SFXN4, SGCA, SGTA, SH2D5, SH2D6, SH3BGRL, SH3GL1, SH3RF3, SHC1, SHC2, SHMT1, SHROOM2, SHTN1, SIAE, SIAH1, SIGLEC12, SIGLEC14, SIGLEC5, SIN3A, SIRAL2, SIRPB1, SIRPB2, SIRT6, SKIC2, SLA, SLAMF8, SLC10A3, SLC12A8, SLC13A2, SLC16A14, SLC17A1, SLC17A3, SLC18B1, SLC22A1, SLC22A10, SLC22A11, SLC22A25, SLC22A3, SLC22A31, SLC22A7, SLC22A9, SLC25A10, SLC25A13, SLC25A19, SLC25A23, SLC25A27, SLC25A41, SLC25A6, SLC26A2, SLC27A2, SLC27A5, SLC29A4, SLC2A11, SLC2A8, SLC31A2, SLC34A1, SLC35B3, SLC35E2B, SLC36A1, SLC37A1, SLC37A3, SLC38A3, SLC39A11, SLC39A4, SLC3A2, SLC44A3, SLC46A1, SLC4A1, SLC52A2, SLC5A11, SLC60A2, SLC68A1, SLC6A1, SLC6A13, SLC6A19, SLC6A6, SLC7A1, SLC9A3, SLCO1A2, SLFN12, SLFN5, SLITRK3, SMAD2, SMARCA1, SMARCAL1, SMARCD3, SMC1A, SMC6, SMG5, SMIM20, SMIM24, SMIM5, SMLR1, SMN2, SMO, SMPDL3A, SMTNL1, SNRNP48, SNRNP70, SNRPC, SNRPD2, SNTB1, SNX16, SNX19, SNX5, SORBS3, SORT1, SOWAHA, SOWAHB, SOX5, SOX6, SPAAR, SPART, SPATA18, SPATA20, SPATA32, SPATC1L, SPECC1, SPEF2, SPG21, SPIRE1, SPPL2B, SPRING1, SPRN, SPRYD4, SPSB2, SPTB, SPTLC3, SPTSSA, SPTY2D1, SPX, SQOR, SRC, SRD5A3, SRGAP2C, SRGAP3, SRPK3, SRR, SRRM1, SRSF12, SRXN1, SSBP3, SSR2, ST13, ST14, ST3GAL3, ST3GAL4, ST3GAL5, ST6GALNAC4, ST7, STAC, STAM, STAT6, STEAP3, STEEP1, STMP1, STPG3, STRADB, STRN4, STS, STX17, STX1B, STX2, STX6, STXBP2, STXBP4, STXBP6, STYX, STYXL1, SUGCT, SULF1, SULT1A1, SULT1C2, SULT1C4, SULT2A1, SUMF1, SUMO2, SUOX, SUPT3H, SUPT5H, SUSD2, SUSD4, SUV39H2, SVIL, SYAP1, SYCE1L, SYCE2, SYCE3, SYK, SYNGR1, SYNM, SYNRG, SYPL2, SYT17, SYTL3, SYTL4, SZRD1, TADA1, TAF1B, TAF1C, TAF3, TAF6, TAFA5, TAGLN, TAGLN2, TAMM41, TANC2, TAPBPL, TAPT1, TARS2, TAS2R14, TAS2R20, TAS2R4, TAX1BP3, TBC1D2, TBC1D25, TBC1D7, TBCE, TBKBP1, TBL1X, TBXAS1, TCAIM, TCF7L2, TCTN1, TCTN2, TDRD15, TDRD6, TDRKH, TEKT5, TENM2, TESC, TFR2, TGDS, TGOLN2, THNSL2, THOC3, THRSP, TIA1, TIGAR, TIMM10, TIMM22, TIPE1, TIPIN, TJP2, TK2, TLE5, TLN1, TLR2, TM4SF4, TM7SF3, TM9SF1, TMA16, TMBIM4, TMC4, TMC5, TMC6, TMED3, TMED6, TMEM102, TMEM11, TMEM116, TMEM143, TMEM144, TMEM147, TMEM150C, TMEM163, TMEM176A, TMEM178A, TMEM218, TMEM220, TMEM229B, TMEM230, TMEM233, TMEM238L, TMEM256, TMEM38A, TMEM47, TMEM50B, TMEM59, TMEM60, TMEM63A, TMEM65, TMEM87A, TMEM88, TMEM8B, TMLHE, TMOD3, TMPRSS9, TMT1A, TMTC1, TMTC2, TMX3, TNC, TNFRSF10A, TNFRSF12A, TNFRSF1B, TNIP2, TNN, TNNI1, TNPO1, TNRC6A, TOB2, TOGARAM1, TOMM34, TOMM5, TOMM7, TOP1MT, TOP3A, TOPBP1, TOR1AIP2, TP53I3, TP53RK, TPK1, TPM2, TPM3, TPPP, TPRA1, TPRG1, TPSB2, TPSD1, TRABD, TRABD2A, TRAP1, TRAPPC2, TREH, TRIM29, TRIM4, TRIM66, TRIM9, TRIP4, TRMT61A, TRNAU1AP, TRPM7, TRPV3, TSC22D1, TSGA10, TSPAN1, TSPAN10, TSPAN13, TSPAN14, TSPAN31, TSPAN33, TSPAN8, TSPEAR, TSPO, TSPOAP1, TSPYL2, TSR2, TST, TTC12, TTC19, TTC22, TTC3, TTC31, TTC32, TTC38, TTC39A, TTC39B, TTC4, TTC5, TTC7A, TTC8, TTC9, TTLL12, TTLL13, TTLL5, TTLL7, TUB, TUBA1B, TUBB2B, TUT4, TXLNG, TXNL4A, TXNL4B, TYMP, TYW1B, U2AF1, U2AF1L4, UBA1, UBA52, UBALD2, UBE2J2, UBE2O, UBE2Q2, UBE4B, UBR4, UBTF, UBXN1, UBXN2B, UCHL3, UGT2B17, UGT2B4, ULBP2, ULK2, ULK4, UNC50, UPK3B, UPK3BL1, UPP2, UPRT, UQCC6, UQCRH, UROS, USF3, USH2A, USP13, USP19, USP33, USP43, USP6NL, UTP6, UVSSA, VAMP4, VARS1, VARS2, VAV1, VEGFD, VIL1, VKORC1, VLDLR, VMP1, VPS11, VPS28, VPS37C, VPS53, VSIG10L, VXN, WARS1, WASF3, WASHC2A, WASHC3, WDFY4, WDR1, WDR13, WDR18, WDR41, WDR45, WDR91, WDSUB1, WFIKKN1, WHAMM, WHR1, WHRN, WIPI1, WNK1, WWP1, XG, XKR9, XPA, XPNPEP1, XPNPEP2, XPO6, XPR1, XRN1, XRRA1, XYLB, YBEY, YBX2, YEATS4, YJEFN3, YKT6, YLPM1, YY1, ZBTB47, ZC3H3, ZCCHC14, ZCCHC17, ZCCHC7, ZDHHC11, ZDHHC11B, ZDHHC9, ZEB2, ZFP30, ZFP41, ZFP69, ZFP90, ZFX, ZFYVE19, ZFYVE28, ZG16, ZGPAT, ZMAT2, ZMYND12, ZNF10, ZNF100, ZNF107, ZNF124, ZNF138, ZNF169, ZNF197, ZNF20, ZNF211, ZNF213, ZNF215, ZNF223, ZNF232, ZNF239, ZNF254, ZNF256, ZNF266, ZNF275, ZNF283, ZNF304, ZNF320, ZNF326, ZNF329, ZNF333, ZNF334, ZNF345, ZNF37A, ZNF385B, ZNF404, ZNF415, ZNF419, ZNF436, ZNF438, ZNF446, ZNF493, ZNF511, ZNF514, ZNF528, ZNF550, ZNF558, ZNF559, ZNF564, ZNF565, ZNF582, ZNF584, ZNF586, ZNF589, ZNF600, ZNF607, ZNF608, ZNF668, ZNF675, ZNF682, ZNF704, ZNF708, ZNF71, ZNF717, ZNF718, ZNF736, ZNF737, ZNF749, ZNF77, ZNF774, ZNF780A, ZNF785, ZNF786, ZNF79, ZNF790, ZNF792, ZNF805, ZNF816, ZNF846, ZNF891, ZNG1A, ZNG1E, ZNRD2, ZNRF2, ZP3, ZRSR2, ZSCAN20, ZSCAN5A, ZSWIM1, ZSWIM6, ZSWIM7, ZUP1, ZYX
Column: 41467_2020_14561_MOESM21_ESM.txt--gene_name
Caption: collapsed resolution human liver estimates (7 cell types; Supplementary Table 2; Supplementary Data 9, **20**)  Supplementary Data 20

Genes (774): ABCC11, ABHD12, ABTB3, ACAD9, ACHE, ACOT1, ACP5, ACP6, ACSF3, ACSM1, ACTR8, ADAR, ADAT1, ADAT2, ADD3, ADGRD1, ADGRG2, ADORA2B, AFP, AGAP4, AGAP9, AHI1, AKAIN1, AKAP3, ALDH18A1, AMH, AMIGO1, AMN, ANAPC4, ANXA10, ANXA13, AOC1, AP3S2, APIP, APLN, APOL5, ARFIP1, ARHGAP10, ARHGEF19, ARHGEF28, ARHGEF35, ARHGEF37, ARMC9, ARPP21, ARSA, ARSB, ARSD, ARSL, ASAH2B, ASB9, ATAD3C, ATG10, ATP23, ATP5ME, ATP6V1D, ATXN7L2, B3GAT1, BBS2, BCLAF3, BCO2, BEX1, BEX5, BIRC5, BMP8B, BMPR2, BORCS7, BRD3OS, BRI3, BSCL2, BTN3A2, C11orf21, C12orf76, C1GALT1, C1QL3, C1QTNF4, C1orf174, C1orf54, C2orf69, C4A, C4orf33, C6orf141, C9orf152, CAMKMT, CASP7, CBLN1, CCDC122, CCDC15, CCDC163, CCDC32, CCDC40, CCDC82, CCL15, CCL21, CCR5, CCZ1, CCZ1B, CD151, CD200R1, CD22, CD276, CD99, CDC14A, CDH15, CDK11A, CEACAM21, CELSR2, CEP192, CEP68, CEP85L, CFAP410, CFAP74, CFAP91, CFHR1, CFHR3, CFHR4, CHEK2, CHI3L1, CHIC1, CHRNA4, CHST12, CHST15, CHURC1, CIB2, CIMIP2A, CKAP2, CLDN7, CLEC12A, CLGN, CLHC1, CMIP, CNIH4, CNKSR1, COL26A1, COL4A5, COL7A1, CORO1C, COX19, COX7A2L, CPLANE2, CPNE1, CPSF1, CPXM2, CREBRF, CRMP1, CROCC, CSDC2, CTDP1, CTPS2, CTSS, CTSW, CTTNBP2, CUX2, CWF19L1, CYB561D2, CYP27B1, DACT2, DBF4B, DBH, DDAH1, DDT, DDTL, DDX11, DDX31, DDX55, DDX60L, DECR2, DEFA3, DENND2D, DGKZ, DHRS2, DHRS7, DLG5, DMTN, DNA2, DNAAF3, DNAAF5, DNAH11, DNAH6, DNAJC15, DNLZ, DNM1, DOC2A, DOCK10, DOP1B, DPP7, DPYSL4, DRAM2, DRC8, DRICH1, DUS3L, DUSP18, DYNC2I1, EBF3, EFCAB13, EFHD1, EIF1AX, EMC9, EMID1, ENAH, ENPP7, EPSTI1, ERAP1, ERAP2, ESCO1, ESPL1, ETHE1, ETV2, ETV7, EVC, EXOC3L4, EXOC5, EXOSC6, EYA2, F12, F8A1, FADS6, FAHD1, FAM131C, FAM153A, FAM162B, FAM163B, FAM184A, FAM228B, FAM3A, FAM47E, FAM78A, FAM86B1, FBLL1, FBP2, FBXO27, FBXW8, FCGBP, FCGR2C, FCRLB, FGF13, FIGNL1, FKBP3, FLYWCH1, FLYWCH2, FMO1, FN3KRP, FOLR3, FOXRED1, FPR1, FSD2, FTCDNL1, FUT3, GABRP, GADD45G, GAL3ST2, GAL3ST4, GALC, GALK1, GALNT3, GALR3, GASK1A, GBP3, GDF7, GEMIN2, GEMIN8, GEN1, GFM1, GLIPR1L2, GLMP, GLT1D1, GNAL, GNPDA2, GOLGA6L4, GOLGA8A, GOLGA8B, GPR108, GPR17, GPR180, GPR88, GPX2, GPX7, GREM1, GRTP1, GSTA2, GSTM1, GSTM3, GSTM4, GSTM5, GSTO2, GSTT1, GSTT2, GSTT2B, GTF2H1, GTF2H2, GUCA1B, GYG2, H3-3A, H4C8, HEATR4, HFE, HIBCH, HIKESHI, HIVEP3, HLA-C, HLA-DMA, HLA-DOB, HLA-DQA2, HLA-DQB1, HLA-DQB2, HLA-DRB5, HLA-F, HSD17B12, HSF4, HUNK, ICA1, ICAM3, IGHMBP2, IL20RB, IL27, INVS, IRF5, ITGAD, ITGAE, ITGB3BP, ITPA, JAZF1, KALRN, KANSL2, KCNB1, KCNJ16, KCNS3, KCTD15, KDM5C, KDM6A, KIAA1549, KIDINS220, KLHDC4, KNSTRN, KRABD4, L3MBTL3, LAMA5, LAPTM4B, LARGE2, LCLAT1, LDHC, LEFTY1, LGALS9C, LIAT1, LINGO4, LIPT1, LMTK1, LOC102724971, LRATD1, LRGUK, LRRC23, LRRC37A2, LRRC61, LRRK2, LSG1, LTBP3, LURAP1, LYAR, LYNX1, LYSMD4, M6PR, MAB21L4, MAEA, MAN2C1, MAP1LC3A, MAPK12, MARCHF1, MASTL, MBD4, MBL2, MBLAC1, MBOAT1, MDGA1, MDN1, MED16, MED28, MEMO1, METAP1D, METTL18, METTL27, MICB, MIF, MLIP, MMP23B, MOGS, MOSPD2, MPPE1, MRC1, MRE11, MRI1, MROH2B, MROH6, MRPL20, MRPL36, MRPS7, MS4A14, MTG2, MTMR3, MTO1, MTRF1L, MTUS2, MUC20, MUC3A, MXRA7, MYO5C, MYOM2, MYRF, MZT2A, NAAA, NAPG, NBAS, NBPF12, NBPF14, NBPF15, NBPF3, NBPF9, NCEH1, NCKIPSD, NDE1, NDUFB11, NECTIN2, NEK10, NEK11, NELFCD, NEMP1, NFE2L3, NFKBIB, NIPAL1, NMNAT3, NMRAL1, NOD2, NPBWR1, NPHP4, NPIPA1, NPIPA2, NPIPA5, NPIPB15, NPR2, NPTXR, NQO2, NRDE2, NSA2, NT5C3B, NT5DC3, NTSR1, NUDT19, NUDT2, NUDT8, NUP54, NUP85, NUPR2, NXN, NYNRIN, OLFM2, OR2A7, OSGEP, OTUB2, OTUD1, OXT, PADI1, PAFAH1B3, PAQR6, PARVB, PAX8, PBX3, PDCD5, PDE8B, PDPR, PDZK1IP1, PEX5, PEX6, PFDN1, PGGHG, PGS1, PIGS, PILRA, PILRB, PIN4, PKN3, PLA2G2A, PLA2G4C, PLCD4, PLEK2, PLGLB1, PLXNA3, PMPCA, PMS2, PNLDC1, PNMA6A, PNPLA4, PNRC2, POFUT3, POLR2B, POLR2E, POLR2J2, POLR2J3, POLRMT, POMZP3, POPDC2, PPDPF, PPIE, PPIF, PPIL3, PPM1M, PPP3CC, PRELID1, PRICKLE2, PRIMA1, PRKAR1B, PRMT6, PRMT7, PRPF4, PRPSAP2, PRR12, PRR15, PRRG2, PRSS53, PRUNE2, PSD4, PSMD5, PSMD7, PSPH, PSRC1, PTPRS, PTS, PTTG1IP, PUDP, PXK, PYROXD1, PYROXD2, PZP, RAB38, RAB3IP, RAB6B, RANBP17, RAPGEF3, RBFA, RBMX, RCAN3, RCC1L, RDH13, RGL3, RGPD1, RGPD2, RGPD8, RHCE, RHEX, RIC3, RNASEH2B, RNF135, RNF207, RNF24, RNF5, RNPEP, ROBO3, RPA2, RPGRIP1, RPS26, RPS6KA1, RRN3, RTF2, RXRG, SACK1D, SART1, SAT1, SAXO2, SCAMP5, SCAPER, SCGN, SERPINA12, SF3B2, SFPQ, SFT2D2, SFXN4, SGCA, SH2D6, SHC2, SHMT1, SIGLEC14, SIRAL2, SIRPB1, SLC12A8, SLC17A1, SLC22A10, SLC22A31, SLC25A41, SLC29A4, SLC35B3, SLC35E2B, SLC37A3, SLC39A4, SLC44A3, SLC5A11, SLC68A1, SLC6A19, SLC9A3, SLFN5, SMC6, SMG5, SMIM20, SMIM24, SMTNL1, SNX16, SNX19, SORT1, SOX6, SPART, SPATA18, SPATA20, SPATA32, SPATC1L, SPG21, SPIRE1, SPRN, SPRYD4, SPSB2, SPTLC3, SPTSSA, SPTY2D1, SRD5A3, SRGAP2C, SRGAP3, SRR, ST3GAL4, STAC, STEEP1, STMP1, STX17, STX2, STXBP6, SUPT3H, SUSD4, SYAP1, SYCE1L, SYCE2, SYCE3, SYNM, SYPL2, SYTL4, TAF1C, TAMM41, TAPBPL, TAS2R4, TBC1D2, TBCE, TCTN2, TEKT5, TENM2, TGDS, TGOLN2, THNSL2, THOC3, TIMM10, TIPIN, TMBIM4, TMC4, TMED6, TMEM147, TMEM176A, TMEM220, TMEM233, TMEM47, TMEM50B, TMEM60, TMPRSS9, TMTC1, TNNI1, TOMM7, TOP3A, TPM2, TPPP, TPSB2, TPSD1, TRABD2A, TREH, TRIM4, TRIM9, TRPV3, TSGA10, TSPAN10, TSPAN33, TSPAN8, TTC12, TTC19, TTC3, TTC32, TTC7A, TTC9, TTLL7, TUB, TUBB2B, TUT4, TXLNG, TYW1B, U2AF1L4, UBE2O, UBXN2B, UGT2B17, ULK2, UNC50, UPK3B, UPK3BL1, UPP2, USP43, UVSSA, VKORC1, VPS11, VPS28, VSIG10L, WASF3, WASHC2A, WDFY4, WDR18, WDSUB1, WFIKKN1, WHAMM, WHRN, XG, XKR9, XPNPEP2, XRRA1, YBEY, YLPM1, ZC3H3, ZDHHC11, ZDHHC11B, ZFP30, ZFP69, ZFP90, ZFX, ZFYVE28, ZG16, ZNF100, ZNF107, ZNF124, ZNF169, ZNF197, ZNF211, ZNF213, ZNF215, ZNF223, ZNF232, ZNF254, ZNF266, ZNF283, ZNF320, ZNF329, ZNF333, ZNF334, ZNF419, ZNF436, ZNF514, ZNF550, ZNF559, ZNF565, ZNF589, ZNF600, ZNF675, ZNF682, ZNF704, ZNF708, ZNF717, ZNF718, ZNF749, ZNF77, ZNF774, ZNF780A, ZNF786, ZNF79, ZNF805, ZNF816, ZNG1A, ZP3, ZRSR2, ZSWIM7
Column: 41467_2020_14561_MOESM19_ESM.csv--gene_name
Caption: and performed one eQTL analysis not considering cellular heterogeneity (i.e. bulk resolution; Supplementary Data **18**)  Supplementary Data 18

Paper: PMC7031340
